Gene lists read by software from the paper's tables and supplementary files (Rummagene). Names were converted to human gene symbols, whatever the organism studied; row order is not kept.

Genes (427): AK1, TIMP1, QDPR, PPIA, CFB, F9, TPI1, FGB, AZGP1, YWHAE, AGRN, SELENBP1, LCP1, EPHA4, YWHAG, IGFBP6, EIF6, B4GAT1, SERPINA5, SPP1, PCMT1, PSMA4, BCHE, CST3, MMP9, CHAD, IL36G, H4C1, SPTB, CFH, C1R, P4HB, CPN1, PPL, DDB1, VCAM1, PTPRS, SHBG, CAT, MAN2A1, RNH1, MXRA8, PSMB6, C1QC, CAPZA2, CNDP1, FAT4, FAM3C, DOP1B, EVPL, VCL, HBA1, PSMB2, S100A6, NPC2, HNRNPM, DSG4, LMNA, HBD, DCD, PEBP1, SLC4A1, SPTA1, HBG1, C8G, CDH5, SERPINB3, ITGAM, PRDX1, SERPINB1, CD5L, C3, HSPA5, RPS18, PGK1, SYNE1, ITIH2, DRC9, EMILIN2, ANK1, TUFM, FCGBP, HP, ARG1, SERPINA3, DMTN, C1S, CFI, CA1, VIM, APCS, HBG2, COL2A1, HNRNPA3, APOH, C9orf152, LAMB1, AKR7A2, STOM, TGM1, APOA1, SERPINA4, AFM, ITIH4, LYZ, CD44, APOE, PRDX2, BLVRB, VTN, CPN2, C7, PTGDS, ADD2, COL18A1, FGG, ECM1, HAGH, SERPINA1, CASP14, ATRN, GSTP1, CFD, PROC, NCAM1, JCHAIN, VCP, CAMP, CKB, SLC2A1, ARHGDIA, S100A14, AHSG, GFUS, PEBP4, SERPINA6, MEGF8, SERPINC1, SERPINF2, PAFAH1B2, CPA4, C6, EIF3H, FGA, LTF, PRNP, BPIFB1, CLSTN1, CNTN1, A1BG, C16orf89, FAM216B, RNF123, A2M, PCSK1N, SNED1, BPNT2, QSOX1, CALML5, C8B, HSP90AA1, SERPING1, LCAT, GPLD1, TXN, HPX, LYLDT1, HNRNPA2B1, YWHAQ, CPE, CAPZB, LCN2, ATP5F1B, GAPDH, MMP2, PLG, SELENOP, PLXNB2, MDH1, PA2G4, MAST2, HSPG2, AMBP, APOL1, CANX, USP40, PON1, POF1B, BLVRA, QPCT, ZG16B, PLP2, UBA1, MDH2, RAB5A, CRTAC1, GC, CACNA2D1, NT5C3B, GPX3, GFAP, PTPA, TGM2, PDCD6IP, RARRES1, ORM1, SERPINB4, AFDN, LRP2, ANXA4, CFHR1, DPP4, KPRP, TM9SF2, CLU, ACTN1, SAA4, ARPC4, FN1, GOT1, MTHFD1, APOC3, F12, SERPINA7, LAMP2, PNP, WFIKKN2, AKAP9, C1QA, ENDOD1, ANXA2, CLEC11A, CTSD, ALDH3A1, ADIPOQ, PGD, AGT, PLXDC2, EFCAB5, DKK3, HSPA8, PITHD1, KNG1, PKP1, ENO2, SERPINB12, CHL1, MSN, C5, APEH, ATP5F1A, SIT1, RPL6, C2, MYH9, PSMD2, DMD, PDIA3, KLKB1, LGALS3BP, CA2, VWF, PSMA3, HPR, CKM, APLP1, CADM4, CCT3, CTSZ, PGAM1, ATXN7L2, BPGM, MACF1, TF, FTL, ABCA10, F10, EFEMP1, CD14, ANXA5, NCAM2, ITIH1, BTD, COL1A1, RNASE1, LRP1, S100A8, CPQ, APOA2, NID2, PTPRZ1, CBLN4, KLK6, PSMC2, BCAN, CHGB, PIGR, C4BPA, ITIH3, OGN, MYH14, APRT, ANXA3, PRTN3, PKM, ENPP2, PI16, PTPRG, VCAN, APOD, PFN1, CBR1, C8A, EEF2, PLEC, APP, CNTN2, ORM2, HRG, SAFB2, ENO1, OAF, CPB2, VASN, SERPINA12, ZSWIM9, CRYM, TTR, CSTB, FETUB, DSC1, YWHAZ, ISLR, CHI3L1, ALDH2, ACTB, TIMM10B, MUC5B, USP9X, HSPB1, SPARCL1, SERPIND1, NRXN1, NSUN7, ALDOA, RPL8, CAPN1, PZP, CHGA, C4B, TGFBI, C9, FAH, TRIM29, INPP5D, A2ML1, NELL2, PRDX6, IGFALS, MPO, ACLY, PDXK, HBB, BPIFA1, F2, ANGPTL7, ITIH5, SH3BGRL3, GSS, PROS1, COCH, CORO1A, PCOLCE, PSMA6, F5, CP, SBSN, SERPINB7, NRCAM, POLQ, DSP, HUNK, USP5, ACTG1, AICDA, PHGDH, HSP90AB1, KLK7, SON, ALAD, MCAM, GSDMA, SPTAN1, SEZ6, FABP5, LDHA, SLC9A3, LMAN2, APOA4, CLIC1, C1QB, ANXA1, DSG1, TGM3, LUM, ZNF423, NEO1, COL1A2, COL11A2, ATP6V1A, JUP, LRG1, CLTC, F13B, PGLYRP2, SOD3, COL6A1, GANAB, FLOT2, PLTP, AFP, CTSG, HSP90B1, COL6A3, LPA, APOB, EPPK1
Column: ao1c01136_si_002.xlsx-table1_non_stringent_list-Unnamed_11
Caption: ao1c01136_si_002.xlsx

Genes (53): DNASE1, NID1, TCN1, CDH13, AGA, CEACAM16, TRIM28, ART3, ADGRG6, TPM3, NUCLEOLIN, MFGE8, LAP3, RAB7A, ALDOC, HADHA, SMR3B, HSPA4L, SACK1H, FCN3, MST1, GPHA2, MYOC, HPRT1, FKBP1A, LAMC1, HLA-A, NCAN, GDI2, LAMA3, ADCY2, SGCE, RELN, PRSS8, TCP1, USP14, MASP1, BPIFB2, CTSS, EPB42, LSAMP, CRHBP, SEZ6L, MPST, PAM, AZU1, CDH1, NCCRP1, CTSB, FLNB, CCT5, SORT1, PRKCSH
Column: ao1c01136_si_002.xlsx-table1_non_stringent_list-Unnamed_24
Caption: ao1c01136_si_002.xlsx

Genes (68): GAN, NPM1, CRYAB, LTA4H, ANXA7, SDR9C7, CCT8, DHRS1, TREX2, ATIC, FSCN1, LGI2, GSR, AHNAK, FGFR1, RPL14, CCDC42, TRIM25, ATP5F1D, ALDH9A1, SLC25A3, CTSF, RB1CC1, PACSIN2, VMO1, RPL23, PLCD1, COPB2, MLF2, PLCE1, DPP3, HNRNPH3, ESD, BZW1, HNRNPF, CA10, CYFIP1, DYNLL1, KRT18, SCG3, RACK1, FAT2, EMD, RAB25, CDH15, HSD17B10, HMOX1, LMNB1, RPL13, FASN, LXN, RPS24, RTN2, SNRPF, LRRC15, NPEPPS, TSN, PSAT1, STIP1, RPS14, C6orf58, IL1RN, PRDX3, ARPC2, ELANE, GBA1, POLR2H, NAGK
Column: ao1c01136_si_002.xlsx-table1_non_stringent_list-Unnamed_37
Caption: ao1c01136_si_002.xlsx

Genes (60): G6PD, CS, PSMB5, PSMD1, DHX9, EIF2S1, SCN8A, S100A9, FERMT3, PRG4, HSD17B4, EIF3B, EIF4A3, CAP1, HK1, RPL22, PPP1R13L, TUBA4A, CYBB, TKT, HNRNPK, STATH, FUCA1, TLN1, ARPC3, MYO1F, ACTN4, DMBT1, CKMT1A, ITGB2, RNASE3, LGALS7, YWHAB, CALML3, RPS3A, ACTR2, IQGAP1, RPSA, CPNE3, NONO, GPI, HEBP1, MNDA, RAB10, PRKAR2A, FLNA, HNRNPU, GCA, NDRG2, TYMP, DSC3, RAB21, RPL13A, DYNC1H1, RPS15A, BLMH, HSPD1, NEU2, MMP8, SERPINB13
Column: ao1c01136_si_002.xlsx-table1_non_stringent_list-Unnamed_50
Caption: ao1c01136_si_002.xlsx

Genes (78): HK3, RPL3, NINL, CSF1R, HGFAC, IGSF9, MRC2, AHCY, CAND1, GMIP, GPX1, GPRC5B, ACO2, IL6ST, NRP1, XPO7, PROM1, SPTBN1, VSIG8, SDCBP, EML1, CRABP1, PGM1, PARD6B, RPIA, YOD1, PSMC3, EPX, ALOX5, ADGRB2, ALDH1A1, PRH1, NRXN3, GM2A, HADHB, CLTB, SPARC, PKP3, NAPRT, DPYSL2, ACE, TPP2, TTN, DST, PTX3, MUC5AC, NSFL1C, SEC14L4, APOM, MAN2A2, MMRN2, KPNB1, PFAS, ADD1, PYGB, NFASC, SKP1, XPO1, GMPR, AGO2, PKLR, C4A, RHCE, HSPA4, GLRX3, CA6, CRNN, PYGL, STARD9, AP1B1, CCDC88B, ACP1, USP15, PUS7, BARD1, BCAM, EPB41, UBE2O
Column: ao1c01136_si_002.xlsx-table1_non_stringent_list-Unnamed_63
Caption: ao1c01136_si_002.xlsx

Genes (59): NCSTN, IVL, MYH2, HSD17B11, MACROH2A1, HMGCS1, TACSTD2, TOR1AIP1, CAPZA1, PRDX5, WDR81, GCLM, MBL2, APMAP, PSMD3, OLFM4, NCF4, FLOT1, GLUL, ALOX12B, CDC42, SULT2B1, RAP2B, RAB31, SDHA, PADI4, AP2B1, CYRIB, CYFIP2, SPTBN2, TMEM43, ACADVL, COPS3, CD109, UQCRC2, ANXA11, CPNE1, GNAI2, MVP, CAPNS1, FBLN5, TTLL7, TCIRG1, LPCAT2, ANXA6, RPS16, RPS3, SQOR, CKAP4, DDOST, HSPA9, PIP, GLIPR2, PTPRC, S100P, PGLS, ALOX15, MGAM, BPI
Column: ao1c01136_si_002.xlsx-table1_non_stringent_list-Unnamed_76
Caption: ao1c01136_si_002.xlsx

Genes (61): FSTL1, CANT1, TGFBR3, PIK3IP1, GRIA4, LTBP2, PRELP, IPO9, OTOA, FMOD, TNC, CCS, VPS35, MBP, EGF, ICOSLG, CSPG4, MATN3, MANBA, THY1, RPL18, ALDH16A1, PDE1A, EXTL2, RARRES2, COL28A1, GNPTG, DCN, FBLN7, THBS4, CA3, VGF, ADSL, CUTA, CCT4, CCT6A, MAN1A1, PAFAH1B3, HBQ1, C1RL, PSMD5, SERPINE2, CNTNAP4, PSPC1, MELTF, MASP2, MOXD1, GCLC, OTOG, CCAR1, GOLGA1, UCHL3, CAST, LBP, TNXB, ANPEP, DNPH1, NRP2, MET, STAB1, LGALS12
Column: ao1c01136_si_002.xlsx-table1_non_stringent_list-Unnamed_89
Caption: ao1c01136_si_002.xlsx

Genes (270): C8B, FAM216B, HSPG2, MPO, DMD, NT5C3B, VWF, PDIA3, CLU, VIM, FABP5, AHSG, ENO1, SERPIND1, CAMP, FLNB, MPST, KPRP, APP, SPARCL1, APCS, CFHR1, DKK3, SAA4, KLK6, H4C1, YWHAE, CAT, CDH13, FGB, IGFBP6, C7, MCAM, SNED1, ITIH3, ANXA1, A2M, ENPP2, COL2A1, CPE, C4BPA, VTN, CALML5, IGFALS, APOB, DCD, GPLD1, C16orf89, SERPINA7, COL6A3, C8G, MXRA8, AZGP1, NSUN7, C5, C4B, A1BG, EFEMP1, SERPINC1, SPTB, CTSS, NCAM2, LUM, CLSTN1, LTF, APOD, GSTP1, OAF, PCOLCE, PRNP, PLXNB2, BTD, F12, APOL1, PLTP, C3, C1QC, ABCA10, AK1, PRKCSH, C6, UBA1, JUP, USP5, NEO1, GFUS, ACTB, DSC1, C9, PLEC, CFI, RARRES1, INPP5D, C1QA, HBG1, CHGA, COL6A1, CRYM, SERPINA4, PPIA, ALDOA, SERPINA6, KLKB1, ORM1, AFP, PTPRZ1, COCH, CAPZA2, PGLYRP2, CTSD, CP, LDHA, TGM1, CLIC1, ESD, ORM2, CA1, PON1, TIMP1, CHL1, HRG, CRTAC1, CFB, HP, EEF2, ITIH5, SPP1, AMBP, ANK1, LRP1, DSP, ATXN7L2, QSOX1, FGG, GPX3, POLQ, OGN, SDR9C7, EFCAB5, ACTN1, ITIH1, MDH1, SACK1H, LYLDT1, CDH5, SAFB2, YWHAZ, LYZ, CA2, CTSZ, CLTC, TTR, SERPINA3, TF, TGFBI, KNG1, HUNK, SOD3, ENO2, PTGDS, PLXDC2, PRDX2, CLEC11A, COL1A1, LGALS3BP, CPB2, CFH, AFM, PFN1, ARHGDIA, SLC4A1, CST3, STOM, GAPDH, MAN2A1, QPCT, LAMB1, APOC3, ZSWIM9, ATP5F1B, HPX, APOE, ACTG1, NELL2, AICDA, BLVRB, NID2, SERPINA1, SGCE, CD5L, LRP2, HBA1, ATRN, ITIH2, GSDMA, CPN1, FN1, PDXK, COL18A1, PROS1, MEGF8, PLG, HBB, C8A, SERPINF2, PRDX6, ECM1, FLNA, PSMB2, SON, TGM3, WFIKKN2, CD14, LPA, FGA, F2, VCAM1, SERPING1, C1S, APOA2, F13B, VCL, SHBG, ARG1, C1QB, GC, SERPINA5, USP40, ITIH4, NRCAM, FCGBP, SERPINB7, APOH, COL1A2, APLP1, DSG1, CNTN1, LMNA, C9orf152, NCAM1, VASN, LCAT, HSPA5, TPI1, PIGR, SYNE1, NRXN1, PRDX1, AGT, VCP, PSMA3, JCHAIN, APOA1, CNDP1, SERPINB1, C1R, PKM, CACNA2D1, PSMB6, SPTA1, ACTN4, APOA4, C2, B4GAT1, NCAN, HBD, LRG1, PGK1, S100A9, CHI3L1
Column: ao1c01136_si_002.xlsx-table2_more_stringent_list-Unnamed_62
Caption: ao1c01136_si_002.xlsx

Genes (66): APOH, CP, SERPINA7, QPCT, APP, OAF, ITIH5, SERPING1, B4GAT1, TF, LCAT, DKK3, CHL1, C1QB, SERPINA4, ENPP2, EFEMP1, SERPINA6, LAMB1, C6, C1S, CFI, COCH, ITIH4, PTGDS, CHI3L1, GC, CFH, KNG1, NSUN7, NID2, FN1, CD14, AHSG, HSPG2, ATRN, CPE, RARRES1, NRCAM, VASN, LYLDT1, CNTN1, VTN, SERPINA1, SERPINC1, TIMP1, GPX3, NCAN, C7, COL6A1, PROS1, OGN, WFIKKN2, QSOX1, AGT, NEO1, C16orf89, PLG, LGALS3BP, CLSTN1, SERPINF2, SERPINA5, PTPRZ1, SERPINA3, SERPIND1, C8G
Column: ao1c01136_si_002.xlsx-table3_signific_abundant_prot-Unnamed_4
Caption: ao1c01136_si_002.xlsx

Genes (19): PRDX1, VIM, FAM216B, MPO, GAPDH, ABCA10, FABP5, SERPINB1, DCD, APOA1, ATP5F1B, FLNA, PGK1, DSG1, S100A9, PSMB6, PLEC, C8B, KPRP
Column: ao1c01136_si_002.xlsx-table3_signific_abundant_prot-Unnamed_11
Caption: ao1c01136_si_002.xlsx

Genes (89): GSTP1, KNG1, SGCE, HSPG2, MDH1, FGB, AGT, CFH, CHGA, FGA, LCAT, ALDOA, B4GAT1, ARHGDIA, FLNB, NSUN7, VCAM1, SDR9C7, AHSG, WFIKKN2, CAPZA2, SPARCL1, CHL1, COCH, ITIH5, SERPINA6, PGLYRP2, CTSZ, C9orf152, MPST, LGALS3BP, ACTG1, LYLDT1, NCAM2, NEO1, FCGBP, CFI, EFEMP1, SERPINA5, CDH13, C8G, SNED1, APOH, C1R, PRKCSH, CLIC1, CST3, LAMB1, QSOX1, APP, C5, NCAN, PPIA, ENO2, ATRN, QPCT, CTSS, PLXNB2, RARRES1, GC, APCS, SOD3, TPI1, PTGDS, SERPINF2, COL1A1, CHI3L1, KLK6, CNTN1, MCAM, OAF, COL6A1, SAFB2, BTD, SERPINA3, SACK1H, INPP5D, HPX, SERPINA7, SERPINB7, FN1, ESD, ACTB, COL2A1, MAN2A1, HP, APOB, NRCAM, FGG
Column: ao1c01136_si_002.xlsx-table3_signific_abundant_prot-Unnamed_17
Caption: ao1c01136_si_002.xlsx

Genes (6): HBA1, APOA1, PLEC, ABCA10, HRG, HBG1
Column: ao1c01136_si_002.xlsx-table3_signific_abundant_prot-Unnamed_23
Caption: ao1c01136_si_002.xlsx

Genes (68): ACTN4, SERPINB1, EEF2, MCAM, S100A9, C1R, C9orf152, PDIA3, NCAM2, FGB, FLNA, CLIC1, PSMB2, DSG1, HSPA5, PKM, JUP, VCAM1, GAPDH, PRDX6, CFHR1, INPP5D, CD5L, KPRP, JCHAIN, CPB2, BTD, PPIA, ATRN, CAMP, KLK6, SERPINB7, PRDX1, VCL, APOB, TPI1, FGA, PGK1, TGM1, MDH1, VIM, C8B, SDR9C7, CDH13, PRDX2, PDXK, ANXA1, UBA1, SYNE1, ACTB, POLQ, CPN1, COL1A1, ACTG1, HP, ALDOA, GSTP1, FLNB, MAN2A1, YWHAZ, CHGA, DCD, ACTN1, SACK1H, ENO2, COL2A1, CRYM, ESD
Column: ao1c01136_si_002.xlsx-table3_signific_abundant_prot-Unnamed_29
Caption: ao1c01136_si_002.xlsx

Genes (23): IGFBP6, HSPG2, CLU, HBG1, ORM1, SERPINA1, LRG1, VTN, GC, F2, AICDA, SERPIND1, SERPING1, NID2, SERPINC1, ORM2, TF, SERPINA4, AHSG, MXRA8, CDH5, OGN, ENPP2
Column: ao1c01136_si_002.xlsx-table3_signific_abundant_prot-Unnamed_35
Caption: ao1c01136_si_002.xlsx

Genes (37): ATRN, OAF, FN1, LCAT, QSOX1, CFI, NCAN, NSUN7, NEO1, QPCT, AGT, SERPINA6, COCH, SERPINF2, WFIKKN2, AHSG, ITIH5, LAMB1, CHI3L1, LGALS3BP, RARRES1, LYLDT1, HSPG2, PTGDS, COL6A1, SERPINA3, C8G, EFEMP1, NRCAM, CHL1, GC, SERPINA5, SERPINA7, CFH, B4GAT1, KNG1, CNTN1
Column: ao1c01136.nxml--gene_names
Caption: in the comparison of a disease group to the other two disease groups (Tables 3–**7**)  Thirty-Seven Proteins had a Low Abundance in Otosclerosis But a High Abundance in EVA and Ménière’s DiseaseHSPG2B4GAT1NRCAMCNTN1PTGDSWFIKKN2SERPINA5NEO1SERPINA7COL6A1KNG1COCHSERPINF2SERPINA3LGALS3BPQSOX1C12orf54AGTGCCHI3L1AHSGFN1LAMB1LCATSERPINA6C8GATRNRARRES1NSUN7OAFITIH5NCANQPCTCFIEFEMP1CFHCHL1

Paper: PMC8387986
